Source: Rummagene, which extracts columns of genes from supplementary tables. Genes are given as human symbols even where the study used another organism, and not in the table's order.

Genes (39): ASPM, AURKB, CCNB2, CDCA8, CDH2, CENPF, COL12A1, COL17A1, COL18A1, COL1A1, COL1A2, COL23A1, COL3A1, COL7A1, DLGAP5, HGF, ITGA1, ITGA2, ITGAV, ITGB1, ITGB3, JUP, KIF11, KIF20A, KIF23, LAMB1, LAMB2, LAMC1, NCAPG, NDC80, NUSAP1, P4HB, PLG, RRM2, SDC1, TIMP1, TOP2A, TPX2, TTK
Column: Table3.XLSX-wKDA_sig_genes-NODE
Caption: Click here for additional data file

Genes (25): ADH1B, CEACAM6, CLCA4, CLIC3, CRCT1, CRISP3, CRNN, ECM1, ENDOU, FLG, HOPX, HPGD, IL1RN, KLK13, KRT13, KRT4, MAL, PPP1R3C, PSCA, RHCG, SCEL, SLURP1, SPINK5, TGM3, TMPRSS11E
Column: fgene-13-991842.nxml--Gene
Caption: observed in Table 1, whereas the top 25 down-regulated genes can be observed in **Table 2**  Top 25 down-regulated genes in differential gene expression analysis comparing cancer tissue with adjacent tissue in ESCC patientsCRISP3MALCRNNSCELCLCA4TGM3CRCT1TMPRSS11ESLURP1CLIC3ENDOUIL1RNPPP1R3CSPINK5HPGDRHCGKRT4FLGKLK13ECM1KRT13CEACAM6ADH1BPSCAHOPX

Paper: PMC9554346
